Source: Rummagene, which extracts columns of genes from supplementary tables. Genes are given as human symbols even where the study used another organism, and not in the table's order.

Genes (215): ADCY1, ADCY2, ADCY3, AKT1, ANGPTL6, AREG, BDNF, BMP1, BMP2, BMP3, BMP4, BMP5, BMP6, BMP7, BTC, CCN2, CLEC11A, CLEC14A, CREBBP, CRIPTO, CXCL12, DRC4, EGF, EGFR, EP300, FGF1, FGF10, FGF11, FGF12, FGF13, FGF14, FGF16, FGF17, FGF18, FGF19, FGF2, FGF20, FGF21, FGF22, FGF23, FGF4, FGF5, FGF6, FGF7, FGF8, FGFR1, FGFR2, FGFR3, FGFR4, FLT1, FLT4, FYRD1, GAS1, GAS2, GAS6, GDF10, GDF15, GDF5, GDF9, GFER, GH1, GH2, GHRH, GLG1, GMFG, GNAS, GNRH1, GNRH2, GPC6, GRB2, HBEGF, HDGF, HGF, HRAS, IGF1, IGF1R, IGF2, IGF2R, IL2, IL2RA, IL3, IL6, IL9, ITGA1, ITGA10, ITGA11, ITGA2, ITGA2B, ITGA3, ITGA4, ITGA5, ITGA6, ITGA7, ITGA8, ITGA9, ITGAD, ITGAE, ITGAL, ITGAM, ITGAV, ITGAX, ITGB1, ITGB2, ITGB3, ITGB4, ITGB5, ITGB6, ITGB7, ITGB8, KDR, KIT, KITLG, KLF10, KRAS, LEFTY1, LEFTY2, LHB, LTA, LTBP1, LTBP2, LTBP3, LTBP4, MAP2K1, MAP2K3, MAP2K6, MAP3K7, MAPK1, MAPK11, MAPK12, MAPK13, MAPK14, MAPK3, MDK, MET, MRAS, NCOA1, NGF, NGFR, NRAS, NRG1, NRG2, NRG3, NRG4, NRP1, NRP2, NTF3, NTF4, NTRK1, NTRK2, NTRK3, NUDT6, OGFR, OGN, PDGFA, PDGFB, PDGFD, PDGFRA, PDGFRB, PGF, PIK3R1, PIK3R2, PIK3R3, PIK3R4, PLPP3, PPARA, PPARD, PPARG, PPARGC1A, PPBP, PRKACA, PRKACB, PRKACG, PRKAR1A, PRKAR1B, PRKAR2A, PRKAR2B, PROK1, PSIP1, PTN, RAF1, RRAS, RRAS2, RXRA, RXRB, RXRG, SEMA3A, SEMA4B, SEMA4G, SEMA5A, SHC1, SHC2, SHC3, SOS1, SOS2, SPON1, TGFA, TGFB1, TGFB2, TGFB3, TGFBR1, TGFBR3, THPO, TIMP1, TIMP2, TIMP3, TIMP4, TNF, TNFRSF1A, TNFRSF1B, TYMP, UTS2, VEGFA, VEGFB, VEGFC, VEGFD
Column: oncotarget-05-10198-s002.xlsx-Sheet1-PPAR_Pathway
Caption: tissue transcriptomic data, we obtained the PAS profiles characteristic of the above cancer types (**Supplementary datasets 2**)

Genes (65): AKT1, AKT2, AKT3, ARAF, BCAR1, BRAF, CDC42, EPYC, FGF10, GRB2, HRAS, KRAS, MAGI2, MAGI3, MAP2K1, MAP2K2, MAPK1, MAPK3, MDM2, MRAS, MTOR, NRAS, PDPK1, PIK3C2A, PIK3C2B, PIK3C2G, PIK3C3, PIK3CA, PIK3CB, PIK3CD, PIK3R1, PIK3R2, PIK3R3, PIK3R4, PIK3R5, PLCG1, PLCG2, PRKCA, PRKCB, PRKCD, PRKCE, PRKCG, PRKCH, PRKCI, PRKCQ, PRKCZ, PRKD1, PRKD3, PTEN, PTK2, PTK2B, PXN, RAC1, RAC2, RAC3, RAF1, RPS6KB1, RRAS, RRAS2, SHC1, SHC2, SHC3, SOS1, SOS2, TP53
Column: oncotarget-05-10198-s002.xlsx-Sheet1-PTEN_Pathway
Caption: tissue transcriptomic data, we obtained the PAS profiles characteristic of the above cancer types (**Supplementary datasets 2**)

Genes (73): ACTA1, ACTA2, ACTB, ACTG1, ACTG2, ARAF, BIRC2, BIRC3, BRAF, CBL, CHUK, ELK1, FOS, GSN, IKBKB, IKBKE, IKBKG, JUN, MAP2K1, MAP2K2, MAP2K7, MAP3K1, MAP3K14, MAP3K2, MAP3K3, MAP3K4, MAP3K5, MAP3K7, MAPK1, MAPK10, MAPK11, MAPK12, MAPK13, MAPK14, MAPK3, MAPK8, MAPK9, MITF, NFAT5, NFATC1, NFATC2, NFATC3, NFATC4, NFKB1, NFKB2, NFKBIA, NFKBIB, NFKBIE, PIK3C2A, PIK3C2B, PIK3C2G, PIK3C3, PIK3CA, PIK3CB, PIK3CD, PIK3R1, PIK3R2, PIK3R3, PIK3R4, PIK3R5, PTK2B, RAF1, REL, RELA, RELB, SRC, TAB2, TNFRSF11A, TNFSF11, TRAF2, TRAF5, TRAF6, XIAP
Column: oncotarget-05-10198-s002.xlsx-Sheet1-RANK_Signaling_in_Osteoclast_Pathway
Caption: tissue transcriptomic data, we obtained the PAS profiles characteristic of the above cancer types (**Supplementary datasets 2**)

Genes (321): AFDN, AKT1, AKT2, AKT3, ALK, ANGPT1, ARAF, ATF2, ATF4, AXL, BRAF, CACNA1A, CACNA1B, CACNA1C, CACNA1D, CACNA1E, CACNA1F, CACNA1G, CACNA1H, CACNA1I, CACNA1S, CACNA2D1, CACNA2D2, CACNA2D3, CACNA2D4, CACNB1, CACNB2, CACNB3, CACNB4, CACNG1, CACNG2, CACNG3, CACNG4, CACNG5, CACNG6, CACNG7, CACNG8, CALM1, CALM2, CALM3, CCNA1, CCNA2, CCNB1, CCNB2, CCNC, CCND1, CCND2, CCND3, CCNE1, CCNF, CCNG1, CCNT1, CCNT2, CD247, CD3E, CDC42, CDK1, CDK10, CDK19, CDK2, CDK3, CDK4, CDK5, CDK6, CDK7, CDK8, CDK9, CHUK, CNKSR1, CREB1, CREB3, CREB3L4, CRKL, CSF1R, DDR1, DDR2, DOK1, DOK2, DOK3, DOK4, DOK5, DOK6, EGFR, ELK1, ELK4, EPHA1, EPHA2, EPHA3, EPHA4, EPHA5, EPHA7, EPHA8, EPHB1, EPHB2, EPHB3, EPHB4, EPHB6, EPOR, ERBB2, ERBB3, ERBB4, FGFR1, FGFR2, FGFR3, FGFR4, FLT1, FLT3, FLT4, FYN, GDNF, GFRA1, GFRA2, GFRA3, GFRA4, GNA11, GNA12, GNA13, GNA14, GNA15, GNAI1, GNAI2, GNAI3, GNAL, GNAO1, GNAQ, GNAS, GNAT1, GNAT2, GNAT3, GNAZ, GNB1, GNB2, GNB3, GNB4, GNB5, GNG10, GNG11, GNG12, GNG13, GNG2, GNG3, GNG4, GNG5, GNG7, GNG8, GNGT1, GNGT2, GPLD1, GRB2, HRAS, IGF1R, IKBKB, IKBKE, IKBKG, INSRR, ITGA1, ITGA10, ITGA11, ITGA2, ITGA2B, ITGA3, ITGA4, ITGA5, ITGA6, ITGA7, ITGA8, ITGA9, ITGAD, ITGAE, ITGAL, ITGAM, ITGAV, ITGAX, ITGB1, ITGB2, ITGB3, ITGB4, ITGB5, ITGB6, ITGB7, ITGB8, JUN, KDR, KIT, KNDC1, KRAS, LAT, LCK, LIFR, LMTK1, LMTK2, LMTK3, MAP2K1, MAP2K2, MAP2K3, MAP2K4, MAP2K5, MAP2K6, MAP3K1, MAP3K2, MAP3K3, MAP3K4, MAP3K5, MAPK1, MAPK10, MAPK11, MAPK12, MAPK13, MAPK14, MAPK8, MAPK9, MEF2A, MEF2B, MEF2C, MEF2D, MERTK, MET, MRAS, MST1R, MUSK, MYC, NF1, NFKB1, NFKB2, NRAS, NTRK1, NTRK2, NTRK3, PAK1, PDGFRA, PDGFRB, PDPK1, PIK3C2A, PIK3C2B, PIK3C2G, PIK3C3, PIK3CA, PIK3CB, PIK3CD, PIK3R1, PIK3R2, PIK3R3, PIK3R4, PIK3R5, PLCB1, PLCB2, PLCB3, PLCB4, PLCD1, PLCD3, PLCD4, PLCE1, PLCG1, PLCG2, PLCZ1, PLD1, PLD2, PLD3, PREX1, PRKCA, PRKCB, PRKCD, PRKCE, PRKCG, PRKCH, PRKCI, PRKCQ, PRKCZ, PRKD1, PRKD3, PTEN, PTK7, RAB5A, RAC1, RAF1, RALA, RALB, RALBP1, RALGDS, RAP1A, RAP1B, RAPGEF1, RASA1, RASA2, RASA3, RASGEF1A, RASGEF1B, RASGEF1C, RASGRF1, RASGRP1, RASGRP3, RASGRP4, REL, RELA, RELB, RET, RHOA, RIN1, ROR1, ROR2, ROS1, RRAS, RRAS2, RYK, SOS1, SOS2, STAT1, STAT2, STAT3, STAT4, STAT5A, STAT5B, STAT6, SYK, TEK, TIAM1, TYRO3, VAV1, VAV2, VAV3, ZAP70
Column: oncotarget-05-10198-s002.xlsx-Sheet1-RAS_Pathway
Caption: tissue transcriptomic data, we obtained the PAS profiles characteristic of the above cancer types (**Supplementary datasets 2**)

Genes (29): ACD, AKT1, DKC1, E2F1, HNRNPA1, HNRNPC, HSP90AA1, MAX, MRE11, MYC, PDPK1, PIK3CA, PINX1, POT1, PRKCA, PTGES3, RPL22, SP1, STAU1, TEP1, TERF1, TERF2, TERF2IP, TERT, TINF2, TNKS, TNKS2, XRCC5, XRCC6
Column: oncotarget-05-10198-s002.xlsx-Sheet1-Regulation_of_telomere_length_and_cellular_immortalization_effect
Caption: tissue transcriptomic data, we obtained the PAS profiles characteristic of the above cancer types (**Supplementary datasets 2**)

Genes (56): BDP1, BRF1, BRF2, GTF2A1, GTF2A2, GTF2B, GTF2E1, GTF2E2, GTF2F1, GTF2F2, GTF2H1, GTF2H2, GTF2H3, GTF2H4, GTF2H5, GTF3A, GTF3C1, GTF3C2, GTF3C3, GTF3C4, GTF3C5, POLR2A, POLR2B, POLR2C, POLR2D, POLR2E, POLR2F, POLR2G, POLR2H, POLR2I, POLR2J, POLR2K, POLR2L, TAF1, TAF10, TAF11, TAF12, TAF13, TAF15, TAF1L, TAF2, TAF3, TAF4, TAF4B, TAF5, TAF5L, TAF6, TAF6L, TAF7, TAF7L, TAF9, TAF9B, TBP, TCEA1, TCEA2, TCEA3
Column: oncotarget-05-10198-s002.xlsx-Sheet1-RNA_Polymerase_II_Complex_Pathway
Caption: tissue transcriptomic data, we obtained the PAS profiles characteristic of the above cancer types (**Supplementary datasets 2**)

Genes (20): CCNB1, CDK1, CHTF18, CHTF8, DSCC1, ESCO1, ESPL1, H1-0, H3-3A, PCNA, PDS5A, PTTG1, RAD21, RFC2, RFC3, SMC1A, SMC3, STAG1, TENT4A, TOP1
Column: oncotarget-05-10198-s002.xlsx-Sheet1-Sister_chromatid_cohesion_effect
Caption: tissue transcriptomic data, we obtained the PAS profiles characteristic of the above cancer types (**Supplementary datasets 2**)

Genes (123): ACTA1, ACTA2, ACTB, ACTG1, ACTG2, ATF1, ATF2, ATF3, ATF4, ATF5, ATF6, ATF7, AXIN1, BMP1, BMP10, BMP15, BMP2, BMP3, BMP4, BMP5, BMP6, BMP7, BMP8A, BMP8B, CREBBP, CTBP1, CTBP2, DAB2, EP300, FLNA, FLNB, FLNC, FOS, FOSB, FOSL1, FOSL2, FOXH1, HACE1, HDAC1, HDAC10, HDAC11, HDAC2, HDAC3, HDAC4, HDAC5, HDAC6, HDAC7, HDAC8, HDAC9, HECW1, HECW2, ITCH, JUN, JUNB, JUND, KPNB1, LEFTY2, PSMA1, PSMA2, PSMA3, PSMA4, PSMA5, PSMA6, PSMA7, PSMB1, PSMB10, PSMB2, PSMB3, PSMB4, PSMB5, PSMB6, PSMB7, PSMB8, PSMB9, PSMC1, PSMC2, PSMC3, PSMC4, PSMC5, PSMC6, PSMD1, PSMD2, PSMD3, PSMD4, PSMD5, PSMD6, PSMD7, RAB5A, RAB5B, RAB5C, RAN, RNF8, SIN3A, SIN3B, SKI, SKIL, SMAD2, SMAD3, SMAD4, SMAD7, SMURF1, SMURF2, SNX6, STUB1, TGFB1, TGFB2, TGFB3, TGFBR1, TGFBR2, TGFBRAP1, TGIF1, TRAF7, TRIM63, UBE3A, UBE3B, UBE3C, UBR1, UBR2, UBR5, WWP1, WWP2, XPO1, ZFYVE9
Column: oncotarget-05-10198-s002.xlsx-Sheet1-SMAD_Pathway
Caption: tissue transcriptomic data, we obtained the PAS profiles characteristic of the above cancer types (**Supplementary datasets 2**)

Genes (30): ACTB, ANAPC1, AURKA, AURKB, CCNB1, CDC20, CDK1, CSE1L, DCTN2, DYNC1H1, DYNC1I1, DYNC1LI1, ESPL1, IPO5, KIF11, KIF22, KPNA1, MAD1L1, MAD2L1, NDC80, NEK2, NUMA1, PTTG1, RAD21, RAN, RCC1, TPX2, TUBA1A, UBB, ZW10
Column: oncotarget-05-10198-s002.xlsx-Sheet1-Spindle_assembly_and_chromosome_separation_effect
Caption: tissue transcriptomic data, we obtained the PAS profiles characteristic of the above cancer types (**Supplementary datasets 2**)

Genes (29): CBX5, CCNE1, CDC45, CDC6, CDC7, CDK2, CDT1, DBF4, DBF4B, E2F1, GMNN, H1-0, MCM10, MCM2, MCM3, MCM4, MCM5, ORC1, ORC2, ORC3, ORC4, ORC5, ORC6, POLA1, PPP2CA, RPA1, RPA2, RPA3, TFDP1
Column: oncotarget-05-10198-s002.xlsx-Sheet1-Start_of_DNA_replication_in_early_S_phase_effect
Caption: tissue transcriptomic data, we obtained the PAS profiles characteristic of the above cancer types (**Supplementary datasets 2**)

Genes (241): ACVR1, ACVR2B, ACVRL1, ANGPT1, ANGPT2, ANGPT4, ANGPTL1, ARAF, BAX, BCL2, BMP1, BMP10, BMP15, BMP2, BMP3, BMP4, BMP5, BMP6, BMP7, BMP8B, BMPR1A, BMPR1B, BMPR2, BRAF, BTK, CCL1, CCL11, CCL13, CCL14, CCL15, CCL16, CCL17, CCL18, CCL19, CCL2, CCL20, CCL21, CCL22, CCL23, CCL24, CCL25, CCL26, CCL27, CCL28, CCL3, CCL3L1, CCL4, CCL4L1, CCL4L2, CCL5, CCL7, CCL8, CCR1, CCR10, CCR2, CCR3, CCR4, CCR5, CCR6, CCR7, CCR8, CCR9, CCRL2, CD2, CD27, CD28, CD4, CD40, CD40LG, CD70, CD80, CDC25A, CDKN1A, CER1, CSF1, CSF1R, CSF2, CSF2RA, CSF2RB, CSF3, CSF3R, CX3CL1, CX3CR1, CXCL10, CXCL11, CXCL12, CXCL13, CXCL14, CXCL16, CXCL3, CXCL5, CXCL6, CXCL8, CXCL9, CXCR1, CXCR2, CXCR3, CXCR4, CXCR5, CXCR6, DAP, FAS, FASLG, FPR2, HGF, HRAS, HRH4, IL10, IL10RA, IL10RB, IL11, IL11RA, IL12A, IL12B, IL12RB1, IL12RB2, IL13, IL13RA1, IL13RA2, IL15, IL15RA, IL16, IL17A, IL17RA, IL17RC, IL18, IL18R1, IL19, IL1A, IL1B, IL1R1, IL2, IL20, IL20RA, IL21, IL22, IL22RA1, IL23A, IL23R, IL24, IL26, IL2RA, IL2RB, IL2RG, IL3, IL3RA, IL4, IL4R, IL5, IL5RA, IL6, IL6R, IL7, IL7R, IL9, IL9R, JAK2, KRAS, LIF, LIFR, LTA, MAP2K1, MAP2K2, MAP2K3, MAP2K4, MAP2K5, MAP2K6, MAP2K7, MAP3K10, MAP3K11, MAP3K9, MAPK1, MAPK10, MAPK11, MAPK12, MAPK13, MAPK14, MAPK3, MAPK8, MAPK9, MET, MRAS, MYC, NGFR, NPTN, NRAS, OSM, OSMR, PAK1IP1, PF4, PF4V1, PIM1, PIP, RAC1, RAF1, RRAS, RRAS2, SOCS1, SOCS2, SOCS3, SOCS4, SOCS5, SRC, STAT3, TEK, TGFB3, TIE1, TNF, TNFAIP6, TNFRSF10A, TNFRSF10B, TNFRSF10C, TNFRSF10D, TNFRSF11A, TNFRSF12A, TNFRSF13B, TNFRSF13C, TNFRSF14, TNFRSF17, TNFRSF18, TNFRSF1A, TNFRSF1B, TNFRSF21, TNFRSF25, TNFRSF4, TNFRSF8, TNFRSF9, TNFSF10, TNFSF11, TNFSF12, TNFSF13, TNFSF13B, TNFSF14, TNFSF18, TNFSF4, TNFSF8, TNFSF9, TYK2, XCL1, XCL2, XCR1
Column: oncotarget-05-10198-s002.xlsx-Sheet1-STAT3_Pathway
Caption: tissue transcriptomic data, we obtained the PAS profiles characteristic of the above cancer types (**Supplementary datasets 2**)

Genes (280): AKT1, ANGPT1, ANGPT2, ANGPT4, ANGPTL1, ANGPTL6, AREG, ATF2, BAX, BCL2, BDNF, BMP1, BMP10, BMP15, BMP2, BMP3, BMP4, BMP5, BMP6, BMP7, BMP8A, BMP8B, BTC, BTK, CCL1, CCL11, CCL13, CCL14, CCL15, CCL16, CCL17, CCL18, CCL19, CCL2, CCL20, CCL21, CCL22, CCL23, CCL24, CCL25, CCL26, CCL27, CCL28, CCL3, CCL3L1, CCL4, CCL5, CCL7, CCL8, CCN2, CD2, CD4, CD80, CDH1, CLEC11A, CREBBP, CRIPTO, CSF2RB, CXCL12, CXCL8, DRC4, EGF, EGFR, EP300, FGF1, FGF10, FGF11, FGF12, FGF13, FGF14, FGF16, FGF17, FGF18, FGF19, FGF2, FGF20, FGF21, FGF22, FGF23, FGF4, FGF5, FGF6, FGF7, FGF8, FGFR1, FGFR2, FGFR3, FGFR4, FLT1, FLT4, FOS, FOXH1, FYRD1, GAS1, GAS2, GAS6, GDF1, GDF10, GDF15, GDF2, GDF5, GDF6, GDF9, GFER, GH1, GH2, GHRH, GMFG, GNRH1, GNRH2, GRB2, HDGF, HGF, HRAS, IGF1, IGF2, IL10, IL10RA, IL10RB, IL11, IL12A, IL12B, IL13, IL15, IL16, IL17A, IL17RC, IL18, IL18R1, IL19, IL1A, IL1B, IL1R1, IL2, IL20, IL22, IL23A, IL24, IL26, IL2RA, IL2RB, IL2RG, IL3, IL3RA, IL4, IL4R, IL5, IL6, IL6R, IL7, IL7R, IL9, IL9R, JUN, KDR, KITLG, KLF10, KRAS, LEFTY1, LEFTY2, LHB, LTBP1, LTBP2, LTBP3, LTBP4, MAP2K1, MAP2K2, MAP2K3, MAP2K4, MAP2K5, MAP2K6, MAP3K7, MAP4K1, MAPK1, MAPK10, MAPK11, MAPK12, MAPK13, MAPK14, MAPK3, MAPK8, MAPK9, MDK, MET, MRAS, NGF, NGFR, NRAS, NRG1, NRG2, NRG3, NRG4, NTF3, NTF4, NUDT6, OGFR, OGN, PDGFA, PDGFB, PDGFC, PDGFD, PENK, PGF, PIK3R1, PIK3R2, PIK3R3, PIK3R4, PIK3R5, PLPP3, PPBP, PPP2CA, PPP2CB, PPP2R1A, PPP2R1B, PPP2R2A, PPP2R2B, PPP2R2C, PPP2R3A, PPP2R3B, PPP2R5A, PPP2R5B, PPP2R5C, PPP2R5D, PPP2R5E, PROK1, PSIP1, PTN, PTPA, RHOA, RRAS, RRAS2, SAR1A, SAR1B, SEMA3A, SEMA4B, SEMA4G, SEMA5A, SKI, SKIL, SMAD1, SMAD2, SMAD3, SMAD4, SMAD5, SMAD6, SMAD7, SMAD9, SOS1, SOS2, SPON1, TAB1, TGFA, TGFB1, TGFB2, TGFB3, TGFBR1, TGFBR2, THPO, TIMP1, TIMP2, TIMP3, TIMP4, TNFRSF10A, TNFRSF10B, TNFRSF10C, TNFRSF10D, TNFRSF13C, TNFRSF17, TNFRSF18, TNFRSF1A, TNFRSF1B, TNFRSF25, TNFSF10, TNFSF13B, TYMP, UTS2, VEGFB, VEGFC, VEGFD, XIAP
Column: oncotarget-05-10198-s002.xlsx-Sheet1-TGF_beta_Pathway
Caption: tissue transcriptomic data, we obtained the PAS profiles characteristic of the above cancer types (**Supplementary datasets 2**)

Genes (20): APAF1, BAG4, BID, CASP1, CASP2, CASP3, CASP6, CASP7, CASP8, CASP9, CRADD, CYCS, FADD, MADD, RIPK1, TNF, TNFRSF1A, TNFRSF1B, TRADD, TRAF2
Column: oncotarget-05-10198-s002.xlsx-Sheet1-TNF_m_Pathway
Caption: tissue transcriptomic data, we obtained the PAS profiles characteristic of the above cancer types (**Supplementary datasets 2**)

Genes (48): ATF1, ATF2, ATF3, ATF4, ATF5, ATF6, ATF7, BAG4, BIRC2, BIRC3, CHUK, ELK1, FADD, FOS, IKBKB, IKBKE, IKBKG, JUN, LTA, MADD, MAP2K4, MAP3K1, MAP3K14, MAP3K2, MAP3K3, MAP3K4, MAP3K5, MAP3K7, MAPK1, MAPK11, MAPK12, MAPK13, MAPK14, MAPK3, MAPK6, MAPK7, MAPK8, NFKB1, NFKBIA, NFKBIB, NFKBIE, TANK, TNF, TNFRSF1A, TNFRSF1B, TRADD, TRAF2, TRAF3
Column: oncotarget-05-10198-s002.xlsx-Sheet1-TNF_p_Pathway
Caption: tissue transcriptomic data, we obtained the PAS profiles characteristic of the above cancer types (**Supplementary datasets 2**)

Genes (10): BIRC2, BIRC3, CASP3, CASP6, CASP7, CASP8, MADD, RIPK1, TANK, TNFRSF1A
Column: oncotarget-05-10198-s002.xlsx-Sheet1-TRAF_m_Pathway
Caption: tissue transcriptomic data, we obtained the PAS profiles characteristic of the above cancer types (**Supplementary datasets 2**)

Genes (80): CD40, CD40LG, CHUK, FOS, IKBKB, IKBKE, IKBKG, IL12A, IL12B, IL1A, IL1B, IL1R1, IRAK1, IRAK2, IRAK3, IRAK4, JUN, LTA, MAP2K3, MAP2K4, MAP2K6, MAP2K7, MAP3K1, MAP3K14, MAP3K5, MAP3K7, MAP4K2, MAP4K5, MAPK10, MAPK11, MAPK12, MAPK13, MAPK14, MAPK8, MAPK9, MYD88, NFKB1, NFKBIA, NFKBIB, NFKBIE, NGF, NGFR, PIK3R1, PIK3R2, PIK3R3, PIK3R4, PIK3R5, SRC, TAB1, TAB2, TIRAP, TLR1, TLR10, TLR2, TLR3, TLR4, TLR5, TLR6, TLR7, TLR8, TLR9, TNF, TNFRSF11A, TNFRSF13B, TNFRSF17, TNFRSF1B, TNFSF11, TNFSF13, TNFSF13B, TOLLIP, TRADD, TRAF1, TRAF2, TRAF3, TRAF4, TRAF5, TRAF6, UBB, UBC, UBD
Column: oncotarget-05-10198-s002.xlsx-Sheet1-TRAF_p_Pathway
Caption: tissue transcriptomic data, we obtained the PAS profiles characteristic of the above cancer types (**Supplementary datasets 2**)

Genes (48): GTF2A1, GTF2A2, GTF2B, GTF2E1, GTF2E2, GTF2F1, GTF2F2, GTF2H1, GTF2H2, GTF2H3, GTF2H4, GTF2H5, GTF2I, POLR2A, POLR2B, POLR2C, POLR2D, POLR2E, POLR2F, POLR2G, POLR2H, POLR2I, POLR2J, POLR2K, POLR2L, TAF1, TAF10, TAF11, TAF12, TAF13, TAF15, TAF1L, TAF2, TAF3, TAF4, TAF4B, TAF5, TAF5L, TAF6, TAF6L, TAF7, TAF7L, TAF9, TAF9B, TBP, TCEA1, TCEA2, TCEA3
Column: oncotarget-05-10198-s002.xlsx-Sheet1-Transcription_of_mRNA_Pathway
Caption: tissue transcriptomic data, we obtained the PAS profiles characteristic of the above cancer types (**Supplementary datasets 2**)

Genes (23): BARD1, BRCA1, CCNA1, CDK1, CDK2, E2F1, E2F4, FEN1, LIG1, MCM2, PCNA, POLA1, POLD1, POLD2, POLD3, POLD4, POLE, RFC1, RFC2, TOP1, TOP2A, UBB, WRN
Column: oncotarget-05-10198-s002.xlsx-Sheet1-Transition_and_termination_of_DNA_replication_effect
Caption: tissue transcriptomic data, we obtained the PAS profiles characteristic of the above cancer types (**Supplementary datasets 2**)

Genes (49): AKT3, CDC42, EGF, EGFR, EIF4A2, EIF4B, EIF4E, EIF4EBP1, EIF4G1, EIF4G2, EIF4G3, EIF4H, GRB2, HRAS, IGBP1, IRS1, MAP2K1, MAP2K2, MAP2K3, MAP2K4, MAP2K6, MAP3K1, MAP3K11, MAP3K7, MAPK14, MAPK3, MKNK1, MTOR, PAK1, PDPK1, PIK3CD, PIK3R3, PPP2CB, PRKCZ, RAC1, RAF1, RHEB, RPS6KA5, RPS6KB1, RPS6KB2, SHC1, SOS2, TAB1, TGFB1, TGFBR1, TGFBR2, TIAM1, TSC1, TSC2
Column: oncotarget-05-10198-s002.xlsx-Sheet1-Translation_Regulation_of_EIF4F_activity
Caption: tissue transcriptomic data, we obtained the PAS profiles characteristic of the above cancer types (**Supplementary datasets 2**)

Genes (129): HACE1, HECW1, HECW2, ITCH, PAN2, PSMA1, PSMA2, PSMA3, PSMA4, PSMA5, PSMA6, PSMA7, PSMB1, PSMB2, PSMB3, PSMB4, PSMB5, PSMB6, PSMB7, PSMC1, PSMC2, PSMC3, PSMC4, PSMC5, PSMC6, PSMD1, PSMD2, PSMD3, PSMD4, PSMD5, PSMD6, PSMD7, RNF8, SMURF1, SMURF2, STUB1, TRAF7, UBA1, UBA3, UBA5, UBB, UBC, UBD, UBE2A, UBE2B, UBE2C, UBE2D1, UBE2D2, UBE2D3, UBE2D4, UBE2E1, UBE2E2, UBE2E3, UBE2F, UBE2G1, UBE2H, UBE2I, UBE2J1, UBE2J2, UBE2L3, UBE2L6, UBE2M, UBE2N, UBE2Q1, UBE2R2, UBE2S, UBE2T, UBE2U, UBE2V1, UBE2V2, UBE3A, UBE3B, UBE3C, UBR1, UBR2, UBR5, USP1, USP10, USP11, USP12, USP13, USP14, USP15, USP16, USP17L2, USP18, USP19, USP2, USP20, USP21, USP22, USP24, USP25, USP26, USP28, USP29, USP3, USP30, USP31, USP32, USP33, USP34, USP35, USP36, USP37, USP38, USP39, USP4, USP40, USP42, USP43, USP44, USP45, USP46, USP47, USP48, USP49, USP5, USP50, USP51, USP53, USP54, USP6, USP7, USP8, USP9X, USP9Y, WWP1, WWP2
Column: oncotarget-05-10198-s002.xlsx-Sheet1-Ubiquitin_Proteasome_Pathway
Caption: tissue transcriptomic data, we obtained the PAS profiles characteristic of the above cancer types (**Supplementary datasets 2**)

Genes (63): ACTA1, ACTA2, ACTB, ACTG1, ACTG2, AKT1, BAD, CASP9, GRB2, HRAS, HSP90AA1, HSPB1, JMJD7-PLA2G4B, KDR, KRAS, MAP2K1, MAP2K2, MAP2K3, MAP2K6, MAPK1, MAPK11, MAPK12, MAPK13, MAPK14, MAPK3, MAPKAPK2, MAPKAPK3, MRAS, NOS3, NRAS, PIK3R1, PIK3R2, PIK3R3, PIK3R4, PIK3R5, PLA2G4A, PLA2G4C, PLCG1, PLCG2, PRKCA, PRKCB, PRKCD, PRKCE, PRKCG, PRKCH, PRKCI, PRKCQ, PRKCZ, PRKD1, PRKD3, PTK2, PTK2B, PXN, RAF1, RRAS, RRAS2, SHC2, SOS1, SOS2, SRC, VEGFA, VEGFC, VEGFD
Column: oncotarget-05-10198-s002.xlsx-Sheet1-VEGF_Pathway
Caption: tissue transcriptomic data, we obtained the PAS profiles characteristic of the above cancer types (**Supplementary datasets 2**)

Genes (254): APC, ATF4, AXIN1, BCL9, BIRC5, BTRC, CAMK2A, CAMK2B, CAMK2D, CAMK2G, CBY1, CCND1, CDH1, CDH10, CDH11, CDH12, CDH13, CDH15, CDH16, CDH17, CDH18, CDH19, CDH2, CDH20, CDH22, CDH23, CDH24, CDH26, CDH3, CDH4, CDH5, CDH6, CDH7, CDH8, CDH9, CEBPB, CER1, CHUK, CLDN1, CREB1, CREB3, CREB3L4, CREBBP, CSNK1A1, CSNK1D, CSNK1E, CSNK1G1, CSNK1G2, CSNK1G3, CTNNA1, CTNNB1, DAAM1, DAAM2, DCHS1, DKK1, DKK2, DKK4, DVL1, ENC1, FOSL1, FRZB, FZD1, FZD10, FZD2, FZD3, FZD4, FZD5, FZD6, FZD7, FZD8, FZD9, GAST, GCFC2, GNA11, GNA12, GNA13, GNA14, GNA15, GNAI1, GNAI2, GNAI3, GNAL, GNAO1, GNAQ, GNAS, GNAT1, GNAT2, GNAT3, GNAZ, GNB1, GNB2, GNB3, GNB4, GNB5, GNG10, GNG11, GNG12, GNG13, GNG2, GNG3, GNG4, GNG5, GNG7, GNG8, GNGT1, GNGT2, GSK3B, HNF1A, HNF1B, HNF4A, JUN, KREMEN1, KREMEN2, LEF1, LRP5, LRP6, MAP2K4, MAP2K7, MAP3K1, MAP3K10, MAP3K11, MAP3K12, MAP3K13, MAP3K14, MAP3K2, MAP3K3, MAP3K4, MAP3K5, MAP3K6, MAP3K7, MAP3K8, MAP3K9, MAPK10, MAPK8, MAPK9, MMP7, MYC, NFAT5, NFATC1, NFATC2, NFATC3, NFATC4, NFE2L1, NRCAM, PCDHGA12, PLAUR, PLCB1, PLCB2, PLCB3, PLCB4, PLCD1, PLCD3, PLCD4, PLCE1, PLCG1, PLCG2, PLCZ1, PPARD, PPP3CA, PPP3CB, PPP3CC, PPP3R1, PPP3R2, PRKCA, PRKCB, PRKCD, PRKCE, PRKCG, PRKCH, PRKCI, PRKCQ, PRKCZ, PRKD1, PRKD3, PSMA1, PSMA2, PSMA3, PSMA4, PSMA5, PSMA6, PSMA7, PSMB1, PSMB10, PSMB2, PSMB3, PSMB4, PSMB5, PSMB6, PSMB7, PSMB8, PSMB9, PSMC1, PSMC2, PSMC3, PSMC4, PSMC5, PSMC6, PSMD1, PSMD2, PSMD3, PSMD4, PSMD5, PSMD6, PSMD7, PTGS2, PYGO1, PYGO2, RAC1, REST, RHOA, ROCK2, SMARCA4, TCF12, TCF15, TCF19, TCF20, TCF21, TCF23, TCF3, TCF4, TCF7, TCF7L1, TCF7L2, TEAD1, TEAD4, TFAM, TP53, UBB, UBC, UBD, UBE2D2, VIM, WIF1, WNT1, WNT10A, WNT10B, WNT11, WNT16, WNT2, WNT2B, WNT3, WNT3A, WNT4, WNT5A, WNT5B, WNT6, WNT7A, WNT7B, WNT8A, WNT8B, WNT9A, WNT9B, ZEB1, ZNF354A
Column: oncotarget-05-10198-s002.xlsx-Sheet1-Wnt_Pathway
Caption: tissue transcriptomic data, we obtained the PAS profiles characteristic of the above cancer types (**Supplementary datasets 2**)

Paper: PMC4259415 (part 4 of 4)
